Gene lists read by software from the paper's tables and supplementary files (Rummagene). Names were converted to human gene symbols, whatever the organism studied; row order is not kept.

Genes (9): ATP1A3 ATP1A2 ATP7A ATP13A4 ATP10A ATP8A2 ATP13A2 ATP2B3 ATP7B
Column: fnmol-07-00048.nxml--Gene
Caption: those P-type ATPases that according to genetic information are implicated in neurological disorders (Table **1**)  P-type ATPases involved in neuronal disordersATP7AATP7BATP2B3ATP1A2ATP1A3ATP8A2ATP10AATP13A2ATP13A4

Paper: PMC4033846
